Paper: PMC11059513 (part 1 of 2)
Source: Rummagene, which extracts columns of genes from supplementary tables. Genes are given as human symbols even where the study used another organism, and not in the table's order.

Column: mmc1.xlsx-Supplementary_Table1-Table_S1_The_gene_profile_was_down-regulated_after_HIF1A_was_knocked_down
Genes (363): CSTPP1 RSBN1 KCTD11 SETD7 GANC PNRC1 DDX41 BST2 CIAO2B NEBL SYDE1 AMPD3 P4HA1 FANK1 FHIP1A SNRNP25 CRB2 SMAD9 MPZL3 DNAJB2 UPRT C9orf43 AGPAT5 PGK1 FBXO21 CD2AP SH3GL3 STBD1 MPV17 GRP EGLN3 ENPP5 ATP11C ZNF404 TP53BP2 SLC25A22 CNNM3 CSRP2 NOS2 NUTF2 RASSF4 VNN1 TNS1 IPMK IKZF4 LRP1 PYGB RBPJ CFAP96 CALD1 RGS7 BNIP3L EGLN1 UAP1L1 KLF8 SLC13A5 IPO5 GJA9 RORA COXFA4L2 RPIA ZP1 IGFBP3 HOXA13 FOXD1 DNER CLNS1A UPK1A ADM SPAG4 ESCO1 UBA1 DOK3 GADD45A P4HA2 FGA MGP CRYBB2 SIAH3 ITGA9 PGM2 LEF1 RIMKLA BHLHE41 OPN3 WDR54 KISS1R FOSL1 SLC6A8 SCNN1B EFNA3 ZNF395 MAPRE1 ERP27 VCAN PRSS53 AK2 PDK1 HINT2 PFKFB3 CCN5 ATP2C1 SSX1 FAM117B ZNRF1 NFYC KCTD20 NQO1 HK2 IRF6 PPT1 INSIG1 GBE1 L1CAM TRIT1 CLEC4C SFXN3 GPRC5B LRP4 CEMIP2 HOXA4 SLC12A6 SLC2A3 CALHM6 ANKZF1 FRYL THAP8 ZNF215 TNFAIP3 ISOC1 ZSWIM5 FBXL8 NFATC4 LPGAT1 HDAC3 SPIC APOLD1 UBL7 PEAR1 ANG GYS1 TXNIP CDH17 DHRS13 OAZ1 B3GNT4 UBE4A OXCT2 ERN2 EGF AHNAK2 E2F5 SAMSN1 OR1L3 SOX18 MYO3B COL12A1 AIFM2 BCL10 CDCA7L BIRC7 ANKRD37 PPME1 PPP1R3C GPI AP2B1 UBE2E2 GPR146 FGB PRICKLE2 GAN TP53INP1 ERO1A HCFC1R1 MTFP1 RAP2A ARFGEF3 TUBGCP2 WSB1 SYTL2 DPP4 EMILIN3 STC1 MYO1B IGF2BP2 SULF1 TRIP13 PRELID2 CKB RASSF9 CAP2 S100A4 FAM13A FHIP1B SNX10 GCHFR TET1 MATCAP1 AK4 FBXO42 TMEM198 FEM1C DIPK2A ULK1 MKNK2 ADAMTS6 NUDT18 DEPP1 ARHGDIB TMEM145 CAPSL FN1 SLC2A14 PDK3 PTTG1IP ENO2 FBXO40 C8orf58 NOL3 TXNDC12 SAP30 UBE2E1 PFKFB1 AP4S1 PLEKHA2 RRAGD BTG1 NDRG1 TMEM39B HERC3 GPRC5A ABL2 SLC25A36 GSDMC FRK RALGAPA2 POLE3 TRIML2 STXBP6 LOX FOXD3 GRPEL1 PPFIA4 NUS1 PLIN2 PER1 CUL4B CHSY1 CPOX SLC45A3 C17orf58 KRTDAP ABCA2 H4C8 PPP1R3E PGM1 ARLN GLRX ETS1 IDS RNASE4 PGRMC2 MAPK9 NUDT13 DHX40 HDHD5 LRP12 MPI PPP1R16A FEN1 HAGH CAV1 FGF11 AGK POR PLXNB3 SAMTOR GPR160 ACBD5 CENPB LPIN3 MT1X RAP2B SRPX GJA1 RNF183 EFEMP2 NOCT HIF1A SLC35E1 HSP90AA1 HIPK3 ITGB2 ANGPTL4 CA9 MAB21L4 ARMCX2 MMEL1 KDM3A BCKDK TMEM45A RNF208 RABGAP1 CORO1C PFKFB4 TMTC2 LOXL2 ROPN1L ZDHHC17 NAMPT CALB1 CCL28 ZNF652 QRSL1 NTF4 TBCE MXI1 BNIP3 POFUT4 NCBP2 ALDOC FAM110C TUG1 EMP3 JAG2 RASAL2 CLN8 PDGFB CEP57 PPP1R3G CGA SLC6A5 ITPRID2 CFAP251 ARNT PIGA DCTN4 MUC1 RNASE10 KCNMB2 NRG4 STYK1 STAC INSIG2 SOX9 BUD13 DPYSL4 PNCK FAM162A SLCO1B3 NAB2 SSX7 SNAPC1 VKORC1 HOXC13 ARSJ LGALS8 SPRYD3 NPPB BIK ABCB6 SPRY1 IFNA21

Column: mmc2.xlsx-Supplementary_Table_9-Table_S2_Two_cells_were_treated_with_CoCl2_from_GSE158632_1852; mmc2.xlsx-Supplementary_Table_9-Unnamed_7
Genes (1183): H3C6 NAA80 RGCC KPNA7 SSH1 LRRC7 CSTB NQO2 NPC2 LAMA3 ZNF212 EEF1A2 BABAM1 TMEM144 CCDC12 OTUD3 MLLT11 LAMC2 MIMS1 BNIP5 MUC13 USHBP1 GNGT1 HSPA13 ARRDC3 INSIG1 ANKRD61 ZBTB20 IFITM1 SPATS2 SLC30A1 H2BC7 RDH12 PALM3 CLCN6 KIAA0825 TMEM45A IPPK NPIPB4 AKAP8L UBTD1 PP2D1 MACO1 MVK ATP6V0E1 BCL2L13 RANBP10 ENO2 TMPRSS13 PSMA3 SORBS1 ZC3H3 PSMB2 HLA-F CREBRF ZBTB46 ALKBH7 POMP CYTH1 IL10RB SAT2 RSBN1 GDF15 AURKC RLF MERTK ZNF678 UBR4 WDR83 ABCF3 TIRAP LIN7B BCL3 HBP1 BIRC3 RGS9BP PSMB9 TTC9 PLAG1 SERTAD1 TMEM41B PIR ZBTB43 SAP30 SECTM1 TBK1 G6PD STOM GABRE IL2RG PLAU ZNF697 KIAA0319 PPP1R3G IPMK FAM13A ATP6V1B2 CBR1 FXYD2 RELL2 CAV2 AZI2 ATP2B4 PRXL2C PHKG1 FAM117A SC5D MT1X SPATC1L WDR37 DDX47 ALS2 FBXO8 GAN DEPP1 GUCA1B STX3 WHAMM PPP1R13L PSMB3 HYPK TUBB3 FTL KRT19 PHF1 UPRT STX4 TSACC GNAL AGAP6 GADD45B SLC8B1 DCTN6 SLCO4A1 SH2D5 ACSS2 CAMKK1 TTC39C RNF181 ARHGAP19 CCDC80 RNF183 TDO2 APOL1 B9D2 GPX3 TP53INP2 MT2A SPECC1 ALKBH6 MXI1 CLK3 FBXO33 MRGBP DDIT3 SAMD4B PREX1 INSIG2 ZC3H11A PSMC5 LGALS8 STYK1 SPNS1 HECW2 HLA-B RNF122 DNAH17 ZC3H12C HSPA1A DNAJC12 RPP21 LRRC37B PCK1 MAFG SLC46A3 HMGCR UBE2O SSUH2 KLC1 SRCAP SPX EEIG1 DUSP10 ABHD3 RPS6KC1 SOAT2 ETV3 ZNF805 RAB4B B3GNT4 ZNF668 PHTF1 GOLGA7 ATG2A CIART RUSC2 BMP2 NME9 H2AC8 RIMKLA ARHGAP17 HILPDA GRIN2C ACO2 IFIH1 SLC22A4 MAPRE3 TOR1AIP2 MX1 PFKP RNF24 DNAJB6 KCTD11 MAPK7 MPZL3 MAST1 SOWAHD SEMA7A EIF1AD PLCXD2 H2BC21 CNNM2 NFKBIA RAB3IL1 PPT2 TVP23A PSMB1 GCLM SAMD8 KDM4C BBS4 LDAF1 RNFT2 RFTN1 TXNDC5 TBX15 GBF1 RPSA2 DUSP5 PPM1K MAP3K2 PRSS53 GNG5 IPO13 PRSS3 ANKZF1 HRG CARD6 MICA LACC1 RHEBL1 PALLD PDP2 FLNC ARK2N CA5B ARHGEF18 TIAM2 CCDC81 CTDP1 SLC36A4 ZNF823 CCDC134 HK2 FBXO42 EFNA1 PSMB5 RNMT LIPG NPIPB5 H2BC8 NR6A1 NOCT RC3H1 SLC17A5 TUBB6 SPRING1 N4BP2L1 FRK PPME1 TRPV3 PSMD3 DNAJB2 GPATCH2L BEST3 GCSAM LNPK CCDC32 FLYWCH1 ZFP36 DNAJB9 PELO CUTC FSCN1 GPNMB TFF2 HMOX1 FADS2 H2BC4 EPB41 DENND3 SLC5A3 PRDM10 FKBP2 ABHD4 UPP1 IFIT1 NDUFV2 ZNF410 RNASEL PSMB7 ZNF267 PSMA6 RILP TENT5C MGST3 BEND7 SPDYA PSME4 GCNT7 FAM241B PIK3C3 TAP1 WDR44 ZGPAT GCNT2 ATOSA MRPS6 PGK1 CEP295NL MAPK12 PTPRR DYNC1I1 LRRC8A MEIOC GPI KCTD9 RAB3B AGAP4 PTPRM ALKBH5 RGMA AMPD3 NDRG1 KRT15 LYST PSMD6 TMEM145 MKNK2 TLDC2 RAB3A CRY2 FAM234B ATP6V0B INTS10 ATP6V0A1 AKT1S1 ST8SIA6 EMP3 MED27 MMAA PEX14 ZNF165 SSNA1 ORC1 HDAC5 PSMC6 KIAA1217 BICDL1 VCPIP1 TNIP1 DNAJB4 SRPX2 PSMD14 PPP2R5B PIM3 CDKN1A UGDH ING2 POR UMAD1 TMEM81 FASN PDXP PTAFR DHRS9 WASHC1 PPM1J SDCBP ZCCHC17 MYLK3 CCDC107 TMED1 HSF2 NEURL3 SOCS3 ACER2 TNFRSF10A LSS TBC1D10A HELB MAP7D1 TESK1 PSMD1 SLC38A6 ETV7 DNTTIP2 SDCBP2 MYG1 GAB2 CYP4F3 AIFM2 ZFAND5 ADAM17 EYA3 AKR1C2 RIMS3 TRANK1 MAPRE2 ALDOC CCSER2 FADS3 EFL1 FBXO36 ZNF143 RBPJ IL18BP SLC18A2 PPP1R18 GABRR2 ARHGAP22 TRAPPC2B TSC1 SNX16 CDH26 LMTK2 EGFL8 LPIN3 C1orf162 ADCK1 RGS9 DCUN1D3 EPSTI1 PRR4 CLIP4 ZRSR2 RAB6B MPP1 MCC PRSS8 ZFYVE1 ZSWIM4 AKR1B10 CPEB3 AP5Z1 SNED1 MT1E KDM2A IDE ZBTB49 WDR45B ZNG1E CAVIN4 PITHD1 SPSB1 PNRC1 ZNF653 RAP2B MMP1 H2BC5 APOL2 BHLHA15 EFNA3 R3HCC1L B3GNT5 ITPKA ATG4D UGT1A6 KBTBD8 MAP3K9 PPFIA4 ABTB2 KLHL21 PRDM1 NGFR SFN SEC24D PSMD13 ZFAND2A GLA TAS2R20 FOXD1 GRHL3 PSMB4 DIPK2A GCGR RASGRP3 H2BC15 PKM EOLA1 MIER2 LIMS1 TMEM236 IFIT5 SLC71A1 SNX29 MAFF ZNF562 FGD6 MVD PSMA5 NNAT TRIM62 LRRFIP2 LEMD3 RGPD8 OSGIN1 IL1A GPR137B OSER1 PIK3CD TMEM11 SAT1 FHOD1 LURAP1L CFAP251 PHEX PRRG4 SNTA1 EGFL7 KCMF1 IL32 TBC1D15 RIT1 HFE CCNK UBOX5 ISCA1 UFD1 DDR2 BLCAP LSMEM1 NSFL1C TTC4 SLC26A11 RBPMS2 SLC25A26 SOD1 PDCL TANGO2 ZNF791 CDKN1C MRPL46 FAM174A PCYT1A TRAFD1 ABI3BP LHFPL2 GNRH1 SSH2 IL15RA TM2D2 MICALL2 DENND4C ATG9B INTU ZNF331 ZNF490 PFKFB4 ISG20 ARID3B PTGR1 TMEM161A CARD19 PSMD2 ICAM1 RAB5IF PHKG2 MX2 KDM4B ZBTB5 SELENOK PLIN2 CORO7 KDM6A KCNAB2 TNS1 ADCY10 PSMD12 MPP3 SLC6A6 USP50 PSMA7 DNAH11 EAF2 ZNF136 LDHA CLIP2 PISD TMEM40 STRIP2 CRY1 TVP23C EGLN2 CDC26 MYH15 UBFD1 GDAP2 BLOC1S3 OXSM ABHD5 SPATA46 DNAJB5 ABCC2 ITPKC PNPLA8 STK17A TSPAN9 CLN3 CD109 DNAJC2 ABHD17B PLEKHM1 MT1F USP49 TMEM208 TBC1D23 CLDN20 BHLHE40 IGFL2 MED26 STX1A KLF9 SMPD1 ATG4A ITPR1 HMBOX1 DPY19L1 MOB3C REL MGST1 ARLN NFKB2 MOB2 HOXA1 GK ATP6V0D1 ANGPTL4 AOC2 SLC2A13 POFUT4 UBQLN1 PSMC2 CP HSPB8 CWC25 ZBED6 RAB40B TMPPE MICB CHPF2 AKR1C3 CAB39L CYP51A1 SERTAD2 USP35 DHCR7 ZNF460 YOD1 SQOR RELB USP5 TXN RBM15 ADGRL2 TUT7 ARG2 NAA25 ZNF222 GPR83 PSMC4 VCP ADAT3 TP53INP1 CHAD DDIT4 SQSTM1 GULP1 SMPDL3A FOSL1 ZNF503 NR4A1 ULBP2 FAM217B SLC29A4 ZSWIM6 MTMR3 BLMH SMIM29 C17orf67 FOXN3 SMAD4 IGHMBP2 THAP8 HSPA1B ZBTB34 PTGES FAM114A1 SLC25A25 MAP2K1 HEY1 GEM XAB2 OSBPL2 NPHP4 SLC51A TNFAIP3 MUC17 ZNF329 TOM1 YPEL5 PGAM1 TKT SARAF SCPEP1 UBR3 SNIP1 MTFP1 PANK4 ERO1B PDK3 RGS17 ATXN7L2 TBX19 NPL H1-2 MAN2B1 P4HA1 ZNF292 BANP SNAI1 FOSL2 KDM3A PGM1 DUSP3 EGF ETNK2 UBC LAMB3 KIAA0513 SEM1 NUMBL KEAP1 COL7A1 UBE2V1 MAP7D2 P4HA2 TBC1D3L ERO1A HSD17B7 SLC35G2 CLPB PLEKHA8 CLCC1 KIF3C GPR75 DYRK1B RIOK3 GRIN2D H4C5 ATOSB SFXN5 N4BP3 VLDLR KIF1B GPATCH3 RDH11 SCAMP5 NMB ATP6V1D RAB11FIP5 CTSD MRPL38 PIP4P1 PIK3IP1 BCL6 TTC1 IL23A EIF4A1 ZMYND15 DAGLB PSMD11 MAP1LC3B2 PDLIM4 FEM1C ANKRD39 TNFSF9 WIPI1 CD163L1 FAM229A CRKL CYB5R1 PLPPR2 MXD1 COLEC10 SPAG9 PITPNM2 PANX2 OAS1 GPS2 ATPAF2 ADPGK NRIP3 TBC1D17 VPS18 ARID5A SLC6A8 PSAP TNFRSF10D TXNL1 GLIPR1 POFUT2 ABCB6 H2BC11 BNIP3L FAM20A AKIRIN2 FAM217A RORA GLRX MACIR STAM JMJD6 APOC1 MSRB1 SMARCD3 COQ10B ACSL1 CCDC126 WFIKKN1 NFIL3 YWHAG GCKR FNIP1 DAP3 BCO2 LYPD3 RB1CC1 CNTF ELL ARL8A ABL2 AKR1C1 CCNC FTH1 TTBK2 ATP10D TFAP2E LRP2BP ANXA6 MSMO1 UNC119 CFAP45 VWA7 ZNF850 MAPK8IP1 ATP6V1H KCTD21 PRR5 MSANTD3 C9orf72 LIMK1 DNAJA1 SAMD9L TM2D3 PIGA SERPINF2 IFITM10 RAD9A CASP4 NECTIN4 BCL10 CXCL2 ZC3HAV1L CENPP ZNF57 TEC EGLN1 NRG4 RNASET2 KATNAL1 EGLN3 NLRC5 FAM162A RTP4 PLEKHM3 EIF4E3 WDR62 ARL10 GSTM4 PFKFB3 CSNK2A3 POU2F2 ADGRF4 HIC2 TNKS SNX10 RAB40C ACP5 MAPK8IP3 SLC2A1 ASPHD2 TSPO2 RNF11 ESS2 RHBDD3 EBP TSTD3P ECPAS IDI1 FBN1 NFKBIE CLDN4 LAMTOR5 ZNF430 TMCC1 ABT1 SGSH ME1 FXR2 TRIM16 JAML MYO18A UNKL TMEM38B FBXO30 FAM219A PIAS2 RHOF KCTD6 FZD7 C1S PI3 NEU1 GREB1L CFAP20DC HAUS8 GPR146 SERPINI1 ZFYVE21 DOHH GPC1 SEC24A ANKRD37 GSR ACVR1C PLOD2 B4GALNT1 TEX19 DNAJC25 C1orf52 SIRT6 ZNF571 NPC1 CLN8 ADM IRF9 ULK1 PDK1 IKBKG IDS RND1 HSPH1 RUBCN NDRG4 LRP11 CTSL FBLN1 RASGEF1B RETREG1 RIGI STON2 TMEM86B IGFBP6 GABARAPL1 H2BC18 CENPX NXPE3 CYP4F2 DPCD ZNF516 JKAMP TXNRD1 PCSK5 TAF13 AP4B1 IL6R FHIP2A CSRNP1 CLIP3 TCP11L2 IKZF5 JUN COL28A1 PLPP3 CDK11A P4HA3 SLC26A5 MID2 PSMC1 SLC10A7 STRADA MT1G FASTKD5 ECI2 PSMD7 HMGCS1 BLVRB ARHGAP31 NPIPB3 PIM2 TCAF2 RELT MEF2C C1orf54 ADPRHL1 HLA-C RNASEK PIM1 IRS2 SPHK1 ARL4C B3GAT2 HSPA5 OPN3 SPIRE1 IFIT3 PPARD PER1 THAP3 CREM GADD45G C3 DYNC1H1 VPS53 BAG3 NPLOC4 ZNF483 EXOC8 FLCN FOXC1 OTUD1 DEDD2 WBP2 RGS11 VGLL4 CHMP2B MRNIP NAMPT ANKLE1 ZSWIM8 ZNG1F OGFOD2 ANKHD1 BLOC1S2 SOCS1 VWA5A UBXN4 BSCL2 LGALS9 CASTOR2 TSC22D2 IFIT2 PSMA2 ALDOA CLU GPAT3 ZNF484 PRSS22 LDLR SLC20A1 RFX1 BRF2 SGSM3 H2AC6 HS6ST1 ZBTB40 SLC66A1 RSPH9 HLA-G PLEKHB2 BCAP31 EMC3 MED31 RRAGC DHPS PSMA1 BIN3 SLC16A3 KCND1 TAF6L FRRS1 CPEB4 BNIP1 PINK1 ROM1 CEP126 NAALAD2 WFS1 PBX4 ARL13A FHIP1A APOE PCSK9 STARD4 ZNF654 NXPH4 PI4K2A GRHL1 FICD E2F6 ECM1 HCN2 APOBEC1 H4C8 TUBA4A OSTM1 CSF1 NT5DC4 ALOXE3 MAP1A SMCR8 SQLE NPC1L1 KLHL3 SLC12A7 CDA SEC61G VNN2 LPIN1 QSOX1 GOLGA6L9 SLC25A51 UAP1L1 PROC SLC28A1 TICAM1 SH3GL1 GCLC PSMB6 CLTB NODAL PLD6 ATG14 SAMTOR NUPR1 PSPN PTPN23 ZNF317 CIMAP2 KCNAB1 DQX1 EIF2AK3 ZNF114 DCAF4L1 IGSF6 SPTSSA SEC14L2 FRMD5 CLDND1 KLHL24 WDR7 SH3BP5 NARF TRIM22 GBE1 VPS37A YPEL3 SAMD5 TTC22 GNPDA1 APBB1 SEC61A2

Column: mmc3.xlsx-Supplementary_Table_10-Table_S3_Two_cells_were_treated_with_CoCl2_from_GSE158632_1192; mmc3.xlsx-Supplementary_Table_10-Unnamed_7
Genes (724): RIMS3 FAM219A FAM234B C1orf52 MRPL46 TVP23C CREM SLCO4A1 INSIG2 DNTTIP2 SNED1 TXNRD1 RND1 APOL1 TAF13 RTCA RFX2 TBX15 GBP3 TFR2 SLC2A1 FAM161B BLMH RASGRP1 H2BC21 BNIP3 LDHA GJC2 ANKRD37 DYRK1B FCHO1 EGFL8 DDX41 UBE2V1 TJP2 RASSF1 H4C8 CWC25 CKLF LDLR H4C5 NYAP1 BNIP5 PLB1 CRKL TFAP2C HILPDA HYPK MLLT11 HCN2 RGS16 GPI HEY1 GJB2 GCLM USHBP1 ZNF136 ZNF595 SLC2A3 SELENOK CCDC32 OVGP1 OMP SENP5 HBP1 LRP12 CLIC3 TGIF1 PLOD2 FSCN1 LDAF1 NAA25 CLDN20 HOXA13 ACKR4 FSBP ASPRV1 VLDLR ARID3B MAP1A FAM241B TTC9 ENO2 TNFRSF10D TAS2R5 SLC35D4 FHIP1A TG LRP2BP KCNH2 ARK2N GBE1 EMP1 GPRC5A TRAPPC2B RHOB TAF10 PROCR TRAF5 TRNAU1AP NAMPT TICRR ZNF562 IFRD1 STON2 RND3 EREG CRABP2 MYH11 RFFL CCL28 SPDYE5 IFIT2 MAPRE2 FTL IL2RG AREG LMCD1 MX1 RNF145 HES4 NPC1 GDF15 TVP23A PIGH CCDC183 SMAP1 RELT H2BC18 ATG4A CLDN4 ESAM RNF122 DCUN1D3 TTYH2 CCDC81 CTDP1 KDM3A BARX2 KLF9 SH2B2 PLAA ISG20 NDRG4 UNKL AGTPBP1 MXD1 ABCC1 FAM110C KCNAB1 ZFAND2A RFESD EPHA2 DNAJC2 SLC7A11 GNRH1 GADD45G DUSP5 JUND BNIP1 PRR5L HMOX1 SEMA4B SLC6A8 TMEM81 RORA TRIM47 TPPP PSMD14 SYBU LIN54 LARP6 U2AF1 HDHD2 MIMS1 RNF39 TMSB4X ZNF222 PPP1R15A IL1B CYP4F2 PHKG1 UBE2O SEC61G NOS1AP CFAP251 ITGAM MT1E SLC52A3 RHOG OAS1 CCNK CCL20 RABAC1 TUBB1 PLEKHM3 RAB30 GPNMB PMAIP1 PPP1R18 TLCD3A ANXA1 BIRC3 MATCAP2 GOLGA8A HAUS8 ARG2 TNFRSF10A ZNF90 NFIL3 AZI2 ABCB6 EGR1 TNFRSF21 SLC2A12 KDM4B PHLDA2 HBEGF PIM1 CAV1 SHH TBX19 FXYD5 LRP8 SAMTOR RNF19A NOSTRIN DHPS KDM5B PPME1 PCDHGA9 ENO1 MAPK11 CKB HK1 GLA PFKFB4 EEF1A2 PNCK PTPRH EMP3 H1-2 SQSTM1 ARFGEF3 PIR TNFRSF10B CARD6 EIF4A1 TNFAIP8 LEPR SERPINB6 CSRNP1 RHOF GAN PRR5 GJB3 PDK1 LOX NEURL3 AIFM2 TUBB2A ADM JMJD6 IL10RB GCKR PLCXD2 HLA-B IDS VKORC1 FTH1 IER3 B3GAT2 MED15 CHRNB1 MAPRE3 PITPNC1 VPS37D GCLC SAP30 FEM1C DDIT4 SETBP1 IL15RA RHEBL1 IZUMO4 B4GALNT1 LGI4 BCL10 DNAJB4 LEAP2 TINAGL1 GPR137B UPP1 GPCPD1 TEX19 ATG101 SAMD8 WDR45B PDE10A SLC20A1 SYT2 MID2 TGFB1 GADD45B CDT1 SPAG4 ORC1 YPEL1 AGAP6 NOCT DRD4 RAB20 NR4A1 BCL3 NMB MAPK7 PSMD13 PIM3 SLC25A51 LURAP1L TSC22D2 LIN7B ZNF430 FEZ1 LIMCH1 VGF JUN ELF3 NGFR WNT4 PSMA2 AKR1B10 IPPK PIK3IP1 CA14 GPAT3 MRPS24 GCNT3 SLC4A3 LNPK FAM162A UFD1 RIOK3 RAB3A P4HA3 MED31 BSCL2 MRPS26 ZFAND5 ZSWIM6 P4HA2 YPEL2 ZNF581 SAT1 AK8 RPP21 TXNDC5 OPTN DHDH IGFBP6 GAPDH PRELID2 PGK1 CIART PLIN2 GCOM1 BTN3A1 GUK1 ID1 ATG9B E2F6 CXCR6 RNF19B ZNF121 TXNL1 CLIP4 IER5L SLC4A4 ENTPD2 PRR7 GPX2 LRRC49 KCMF1 HSPB8 ZBTB25 VDAC2 ETV5 APOL2 CLK3 ARL6IP4 RASSF5 H2BC7 APLP1 BNIP3L CDKN1A DUSP8 CCDC186 IRF7 KBTBD8 GPX3 MPP3 POFUT2 HSPA1A TUBA1A ZNF805 CD44 TUBB3 ERRFI1 SPRY1 MEIOC USP50 CITED2 FOS CDA RELB MXI1 RHPN2 KLC1 BAG3 TNFSF9 MT1X OSGIN1 TRIB1 IRF1 EDN1 EGLN3 CDR2 RAB41 PFKP PLEKHO2 PCK1 ZC3H12A MTFP1 HOXA4 ALOXE3 HKDC1 DHRS2 DNAJB9 PBX4 MYO18A TAF9B TMCC1 IL32 PLEKHA8 ERO1A MTURN FOSL1 CXCL3 LSMEM1 ARHGAP45 NDRG1 SYNGR3 GNGT1 CDKN2D IQUB PSMC3IP NXPE3 MAFG EPHB3 ZFP36 BCO1 TMEM45A UGDH RNF24 MOB2 SLC26A5 LGALS8 SNAI1 ETS1 GNG5 ATOSB DPCD ABTB2 BHLHE40 H2BC9 FBXO32 PER1 RGMA STYK1 IGFBP2 VSIG10L TTC39C PFKFB3 SPRY4 PSMC4 PELO UBASH3B PALLD ST8SIA6 ME1 ARL8A F2RL1 EXPH5 TCAF2 S100P PDK3 BIN3 SLC51A TENT5B ILK JUNB TTC4 DDX47 ANKRD61 SLC35E4 FSTL3 PDXP ADAT3 DUSP4 EFNB1 PPFIA4 CDCA7L CP WHAMM VWA5A KCNK6 MT1G ADORA2B HSPA13 SLC29A3 FXYD3 SCN1B ITGA2 SERPINB8 AKR1C2 PLIN1 GADD45A TOMM5 CTU1 PLAC8 PRSS53 PANX2 CMTM3 AJM1 PGM1 SERPINB9 CRISPLD2 ZNF329 RPSA2 NNAT N4BP3 FBXO30 CXCR4 KLHL21 MT2A DUSP6 FAM13A CEP135 ZHX2 DAPK2 PLEKHA2 ZRSR2 ZNF778 EIF4E3 A4GALT MPZL3 RGS10 PTGS2 TEC FKBP14 CLIC5 PIK3CD PIM2 RAB5IF MYADM MAP3K8 CEP295NL NFKBID TLE6 MORC3 RNF4 SNX10 CEACAM1 C8orf58 SOCS3 MED10 IFI27 CTH IGSF6 HCAR2 ABHD4 ZBTB20 SDCBP CEMIP ZNF460 SGCB ERFL CBFA2T3 PLAUR CHST7 BAAT GPR146 TSPYL2 FBXL16 IL1R2 SLC16A3 ARID5A ETV3 RIMKLA ZNF296 TMEM92 MSANTD3 TNIP1 GLIPR1 ULBP2 SPATA46 TM4SF1 DUSP1 LGALS1 ANO1 GCNT7 IL1A TUBB2B H2BC8 ALDOA BRF2 TP53 CATSPERH NRIP3 POFUT4 H2BC11 KRABD4 UBC PLEKHO1 ICAM5 NFKBIA GABRA2 MICB OSER1 BPNT2 ALDOC AOC2 TMEM145 SAV1 KDM7A GLRX TIPARP NDUFV2 NFKB2 MPZL2 PEX11A YOD1 MAPT TRABD2A NR1D1 CCDC107 PHF1 PLK3 RIT1 ARRDC3 ANGPTL4 GABARAPL1 BMP2 HELB KATNAL1 BHLHE41 C12orf57 EFNA3 ELL ADRM1 ATF3 GFOD2 C6orf141 AKAP7 LGALS9 MAFF CYP2S1 PSMC1 EOLA1 HSPB1 LRP11 TACR2 PSMA6 SRMS CREB5 IL6R PRPF3 FHL2 GEM BCAP29 PHTF1 KCTD11 AURKC SLC22A15 UGT1A6 EGLN1 ATP8B2 THAP3 KIAA0319 RAB6B GRIN2D GUCA1B ZNF823 P4HA1 MAP3K14 IER5 MT1F EFNA1 MRPL38 CLCF1 ANKZF1 SLC25A29 B3GNT7 CBARP WNT7B B3GNT4 KLF6 WNT11 CXCL1 HK2 NR4A2 ZC3H11A RNF183 NRG4 LMLN WDR54 ANP32E PGAM1 HSPA1B AXL DEDD2 STBD1 PLK2 TACSTD2

Column: mmc4.xlsx-Supplementary_Table_11-Table_S4_62_potential_substrates_of_HIF1A
Genes (62): RORA NAMPT GBE1 ALDOC GPR146 PRSS53 RIMKLA B3GNT4 NRG4 P4HA1 NDRG1 GPI TMEM45A PFKFB4 PER1 EFNA3 GLRX EGLN1 KDM3A IDS SAP30 STYK1 BNIP3L FOSL1 LGALS8 MTFP1 ADM PDK3 MXI1 FAM162A ANKRD37 PGM1 FEM1C CFAP251 SNX10 MPZL3 ABCB6 PLIN2 SLC6A8 AIFM2 GAN PPME1 ANKZF1 KCTD11 TMEM145 PDK1 PGK1 BCL10 FHIP1A HK2 POFUT4 PPFIA4 EMP3 RNF183 FAM13A EGLN3 INSIG2 P4HA2 MT1X ENO2 ANGPTL4 PFKFB3

Column: mmc5.xlsx-33532UP-Supplementary_table5_List_of_genes_that_were_up-regulated_in_the_tumor_group_compared_with_the_normal_group; mmc5.xlsx-33532UP-Unnamed_7
Genes (984): ECE2 AK2 AIM2 HS6ST2 SFXN1 KISS1R MAST1 NETO2 NPM3 AVEN GRTP1 COL17A1 FGB SYNJ2 MIX23 DHRS13 KCNN4 TICRR CHEK1 H4C11 IL4I1 H2AC14 ALPK2 PROC BAIAP2L1 MMP9 SLC6A15 MYBL2 ZNF593 MMP11 COL7A1 MCTS1 CABLES2 TRIM29 DSCC1 GFPT1 OLFM4 FANCI CCL26 GPATCH4 RPA3 ALDH1L2 ZNF138 TNFAIP6 PIGX ASPM KRT80 SPDL1 L2HGDH DNMT3B CLDN1 SAPCD2 PCBD2 NEK2 YDJC SYNGR3 HMGA1 SLC1A4 NCAPH TTK ADAMTS12 F5 RAD51AP1 SGPL1 SPDEF RAD51 SUGCT RFC4 SSR3 BACE2 CST1 TFAP2A XDH ZIC2 PDIA4 PRTFDC1 FGA CDC25A TRIP13 PCLAF GPT2 NQO1 CHRNA5 PLK4 SKA3 IL20RB DONSON COL10A1 SMUG1 RPL22L1 CDC73 PRKDC CDC45 FNDC1 ALG3 SAR1B MYCN MRPL12 KRT19 GALNT14 SPRR2B CDCA3 PKP2 IDH2 SFN CENPF PGM3 CEP128 MNX1 GMDS TUFT1 LGR4 PNO1 GINS2 KIF18A AHNAK2 ALDH3B2 HMMR KRT15 SPAG4 PLEK2 MOCOS TFAM ZNF281 OLA1 CCNF PADI3 TMEM182 RPAP3 PCP4 H2AC8 DSC3 RHCG PPP1R14D COMP MELK CDK1 OAZ3 CDCA7 HILPDA KIF20A SACK1A CHI3L1 P3H4 CERCAM LMNB2 H2BC12L KCND2 PFDN4 KCNE4 ZNF239 ZNF367 FAP EFNA3 CENPI PYCR1 MZB1 CEP55 VPREB3 PNMA6A ALDH18A1 BRIX1 IRF6 KNL1 CCNO MRPS12 CCT5 SSR4 H2BC9 TPX2 COL5A2 P4HA3 ACTL6A CCNA2 PERP CALHM6 KNTC1 ST14 TRIM59 DSG3 ETV4 SPP1 TARS1 FKBP11 PSMD4 ALYREF MESP1 SGO2 LYPD3 CCN4 PKP1 CDKN2A PDGFRL HSPA4L IPO4 CMSS1 FOXA1 LAGE3 CEMIP MTFP1 PCNA VCAM1 PI3 DEPDC1B ASPHD2 JPT1 SPRR1A GAL TMEM45A NEIL3 C2CD4A CALML5 CCL7 WDR12 E2F3 FOXE1 SLC2A1 MRPL42 TGFA TBC1D7 SNRPD1 PKMYT1 COA6 GREM1 FDCSP ADORA2B UBE2QL1 SRM TOP2A TLCD1 STRA6 MRPS30 RPL39L RNF183 KIF23 SERINC2 BORA ITGA11 HLTF GMPS ERO1A BYSL CST2 RAMP1 LYPLA1 TMPRSS11D AURKA CKS1B CEACAM5 SMPDL3B NHS NANOS1 ELOVL2 TRIM2 DERL3 ELOVL6 NMU CHEK2 SLC44A5 PSAT1 RUNX2 CDC6 GNG4 H1-2 CENPM MMP10 KRT13 TMEM158 OVOL1 PLAU DNAH14 RAC3 CSTF2 EPHX3 MEX3A FAXC KHDC1L FAM220A UCHL5 CDC25C MRPS16 SORD DOK5 SLC7A1 PTTG1 S100P UGT8 SIX1 TMEM237 SPOCK1 POLR2H HMGA2 EXOSC3 TRIB3 CCDC167 CARD14 TWIST1 HPDL HYLS1 EPHX4 FBXO5 CHMP4C SRD5A3 GBP6 STK39 CLCA4 BEAN1 SPRR3 TDRKH PLPP2 BICDL1 LAMP5 DCUN1D5 CPS1 ASF1B GRHL3 E2F5 DUS4L PUS7 CBX2 MRPS17 CCNE1 PAFAH1B3 ASPN RMI1 STRBP LRP8 TFF1 TNNT1 DEPDC7 OGDHL KIF2C CGREF1 CRLF1 STYK1 NOP16 NUP62CL MANEAL TMT1B H2AC25 CD38 HOXA1 PRDX4 MMP13 CBLC NCAPG FBXO16 KIF11 COL1A1 MAGEA1 UTP25 PLEKHG4B NOX4 BMAL2 KLHDC7B IVL XKRX SLC16A14 CXCL9 LY6K ZWILCH PI15 PKIB SPATS2 RCN3 SACK1D UBE2W PFKP METTL1 UGDH LMNB1 KRT6B MUC16 MMP3 SLC39A14 MAGEA12 MIS18A RNASEH2A GPX8 DNAJC12 CHGB ABRACL KRTCAP3 CHPF DHTKD1 MAPK6 RANBP1 SBK1 HOOK1 MAGEA11 HSPE1 SLC35F2 CENPW DUSP23 HES6 DNMT3A C1QTNF6 ANKRD22 MMP14 S100A9 MCM6 CCNB2 TATDN1 SYT12 NUF2 EXOSC5 POC1A KCNK1 GJB3 TK1 DCTPP1 PAK6 FERMT1 NFE2L3 NUP155 PDK1 WFDC3 CCDC34 CDC7 SPINT2 CRACD SLC16A1 H2AX FUT2 SACK1F EZH2 KLK6 TFAP2C ZC3H8 IER5L LARGE2 IGFBPL1 PTPRH MXRA5 MIF MCM2 VCAN KIF2A TRPM8 SERPINB5 LNX1 CKAP2 AKR1B10 PDCD2L H2BC12 TENM4 PFN2 H2BC5 DIO2 FOXM1 RMI2 HPSE LEMD1 SLC4A11 PNPT1 ALG10 SSX2IP APOBEC3B TIMELESS THBS2 RCCD1 DIPK1A GLB1L3 SOX4 AURKB KRT81 PIMREG TMEM117 GDA HS3ST1 GAREM2 PRR7 NUDT1 TET1 TMEM63C TPMT CENPH MRPL36 UPK1B UBE2T E2F7 SCG5 PCSK1 MND1 PPIF TROAP OCIAD2 EIF4EBP1 SPRR1B CLDN12 DSG2 RIT1 FCRL5 MARK1 KDELR2 CDCA5 SLC39A4 TNFRSF21 SLC25A10 PODXL2 KCNQ5 ANLN CRABP2 SDHAF3 BIRC5 MRPL17 FMO1 LY6D FKBP14 AACS FGF11 TNFSF11 CDC20 PSMG1 EEF1A2 TPD52 USP28 SRPK1 GART MATCAP2 PAX7 GINS3 MCM8 TTC39C CALU RPP40 CYP26A1 NLRP7 TMEM106C NOX5 SLC6A8 CENPU E2F2 PPP2R2C UCHL3 TIPIN NRIP3 B4GALT2 SHISAL1 CREB3L4 RAE1 COL11A1 H2AC6 TRMT6 BIK DEPDC1 PKP3 MTFR1 MEX3D TCN1 KIF14 H1-4 GJB2 ABCC3 CENPK MRTO4 NTS PDCD5 TDO2 PHLDA2 NGEF GTSF1 H4C8 MTFR2 SLC29A4 NDC80 CYP24A1 POLR1G ATAD2 SLITRK6 SFRP2 NPW SLC7A5 SPINK1 PLPP4 GINS1 COL5A1 PLEKHG6 SLC2A5 PRC1 BUB1 PRIM1 NECTIN4 KIF21A PAX9 FIGNL1 RASGEF1A DTYMK TMTC4 IL2RA CDCA2 HJURP TIPRL CDK5R1 PMAIP1 SPC25 GPR84 ESPN CCNE2 THNSL1 SERPINE2 NET1 CYP27C1 SGPP2 FUT8 KIF15 KRT5 PITX2 SLC12A8 RECQL4 ADAMTS16 CDCP1 SEMA4B CPXM1 SIX2 MAGOHB TNC ADAM12 MRPL15 TMEM151B MMP1 IL1R2 ECT2 KRT8 TFDP2 RGS4 CNFN DUSP9 SDF2L1 CA9 SPC24 DNA2 CTHRC1 CALML3 PGM2L1 ATP2A2 POLE2 SACK1H MRPL47 BARX1 SHCBP1 HS3ST3A1 MCM4 SALL4 FEN1 RFC3 TUBB2B SERPINB4 WDHD1 CHAF1B PTS MRPL13 TCF3 TNFSF4 GAD1 IL36G TXNDC17 SULF1 TPBG SNRPE CIP2A EFCAB11 PROM2 DSC2 P2RY6 OIP5 CXCL6 SST RHPN2 NECTIN1 CFAP251 EME1 MAGEA4 EYA2 TIMM8A INA FAM111B TNFRSF17 ZNF107 ILF2 DAPL1 CTPS1 CELSR3 EXO1 PTHLH NIFK P4HA1 BZW2 CENPL PLA2G4A CDKN3 DBF4 B3GNT3 VTCN1 B4GALT4 PPIL1 CCNB1 POLR1B TMEM167A BARD1 STEAP1 LGSN SLC41A2 FA2H SLC50A1 PSMG3 FGL1 DDIT4L MARCKSL1 MRPS33 RASSF6 QPCT BRCA1 CP RRM2 RSRC1 TOX3 KRT16 FHL2 TMPRSS4 TFB2M CST4 SRPX2 KIF18B PLAAT1 RASAL1 KNSTRN GSTO2 UCHL1 SLC7A11 PRAME MB IGFL2 TWF1 MEST DCAF13 HELLS TBX15 KIF4A MIMS1 MDK GPR87 ATP10B MKI67 CEACAM1 POPDC3 SYT7 S100A7 GRHL1 MTCH2 CILP2 WDR72 S100A2 AOC1 FLAD1 MUC4 EPYC CXCL14 MUC20 EGLN3 LSM5 NCAPG2 PTGES MCM10 MSI2 LYPD1 CENPE SERTAD4 STC2 SIX4 XPR1 SUV39H2 HTR3A CLC MRPL3 AIFM2 IGF2BP3 SEC24D SRD5A1 BASP1 ADAM28 RACGAP1 ZNF750 RUVBL1 MANF PAK1IP1 HAMP MAPK13 MAP7D2 DDIT4 BDH1 ORC6 RHOV LPGAT1 ESPL1 GJB6 DYRK2 CYP27B1 CDH3 ZNF146 ABCB6 TACO1 RAD54B CTSV PLK1 OSMR HGD SLC38A1 SLC35F3 RGS17 SHMT2 GMNN PPAT KRT14 TCF19 KIFC1 CA12 SKP2 PTGFRN TMEM132A IGSF9 H2AC17 MCM7 POSTN MMP12 IL12RB2 STIL PGAM5 HNF4G FOXA3 UBE2C MFAP2 CABYR PAICS CT83 GGH FBXO45 ADAMDEC1 HHIPL2 CLDN10 SLC39A11 LOXL2 PBK CDA MELTF KDELR3 RAD54L LAD1 ARTN PSORS1C2 MRPL19 CIART LRRC15 NUDT5 MTA3 TMA16 EEF1E1 CHAC2 SYNDIG1 FHOD3 PLOD2 TDRD5 DNPH1 REEP6 FRK TSKU CRIPT SMYD3 CDCA8 TMEM79 ESRP1 IGFBP3 TMPRSS11E RHBDL2 GPX2 GLRX2 SULF2 ORC1 MRPS23 GALNT7 GALNT3 FAM169A ADAM8 CKAP2L MTX2 XRCC4 NPTX2 CKAP4 HMGB3 FANCD2 SMC2 MARVELD3 HSF2BP RALGPS2 BOLA3 MAD2L1 GOLM1 FADD LSM2 DUSP4 TMEM14A GCNT3 PMEPA1 GGCT ERFE INTS13 UTP15 FAT2 GSDMC IGFBP2 AP1S1 PC TTLL12 SOX12 ERCC6L GNPNAT1 KIF26B COL3A1 SEC61G ABCA12 HORMAD1 DSP MTHFD2 TYMS RDH10 GPR180 SERPINB3 UNC5CL DTL DKK1 ZNF92 F12 PSPH SCUBE3 DLGAP5 STEAP1B SLC27A2 H2AZ2 CD79A HOXD10 POLQ CXCL13 ZWINT THY1 FBXO32 AGR2 PARPBP GEMIN6 TSPAN6 ITGB4 TIMM13 ZYG11A HOXC10 BLM ZIC1 SFRP4 GCLC PDLIM4 IQGAP3 CENPA MLLT11 KRT31 UBE2S SHOX2 PHKA1 PLPP5 GRHL2 PITX1 CLCA2 GTPBP4 GJB5 EPN3 DBNDD1 GCLM ADGRF4 OSTC DARS2 AUNIP PAEP CDT1 PSMD12 GYG2 CENPN HPRT1
